Paper: PMC6381574
Gene lists read by software from the paper's tables and supplementary files (Rummagene). Names were converted to human gene symbols, whatever the organism studied; row order is not kept.

Column: JAMC2019-2159097.nxml--Sample
Caption: (n=3) and commercial plantations (n=17) located in various regions of Poland, as shown in **Table 1**  Characteristic data of the studied 41 products and samples containing hawberry (hawthorn fruit)K1K17K24K26K28G1G2G3G4G5G6G27G14G15K23G7G13K14K18K19G23G24G25G26G28F1F2F3F4F5F6F7F8F9F10F11F12F13F14F15
Genes (26): ATP5PF, BAG6, C6orf47, CLIC1, F10, F11, F12, F2, F3, F5, F7, F8, F9, GPANK1, KRT1, KRT14, KRT17, KRT18, KRT19, KRT23, KRT24, KRT26, LACTB, MSH5, PPT2, PRB3
